Paper: PMC12464035
Gene lists read by software from the paper's tables and supplementary files (Rummagene). Names were converted to human gene symbols, whatever the organism studied; row order is not kept.

Column: 10653_2025_Article_2766.nxml-Table_1-Chain_length
Genes (12): C4A BBS9 C7 C5 TBL1XR1 C12orf57 C6 PLAC8 C9 C2 C3 SUPT20H
